Paper: PMC3175201
Source: Rummagene, which extracts columns of genes from supplementary tables. Genes are given as human symbols even where the study used another organism, and not in the table's order.

Column: 1476-4598-10-110.nxml--Gene
Caption: To investigate whether pathways driving Mcl-**1**  Impact of HER2 status on the expression of Bcl-2 family members in mammary tumorsBADBAK1BAXBBC3BCL2BCL2A1BCL2L1BCL2L10BCL2L11BCL2L13BCL2L14BCL2L2BIDBIKBOKHRKMCL1PMAIP1
Genes (18): BAD, BAK1, BAX, BBC3, BCL2, BCL2A1, BCL2L1, BCL2L10, BCL2L11, BCL2L13, BCL2L14, BCL2L2, BID, BIK, BOK, HRK, MCL1, PMAIP1
